Paper: PMC13576476
Source: Rummagene, which extracts columns of genes from supplementary tables. Genes are given as human symbols even where the study used another organism, and not in the table's order.

Column: v1.xml-TABLE_1-Gene_1; v2.xml-TABLE_1-Gene_1
Genes (16): ACTB, GOSR2, HCN1, HPRT1, KCNA10, KCNA3, KCNA4, KCNB1, KCNG4, KCNH7, KCNJ11, KCNJ2, KCNJ5, KCNQ2, KCNQ4, KCNQ5
